Paper: PMC3706922
Source: Rummagene, which extracts columns of genes from supplementary tables. Genes are given as human symbols even where the study used another organism, and not in the table's order.

Column: scrt220.nxml--Unnamed_0
Caption: we performed transcriptional profiling by microarray. We identified a subset of homeodomain transcription factors, NKX6.**1**  Log2-transformed data from Illumina beadchip expression analysis of SPC-01, SPC-04, and SPC-06 cell linesRegionRoof plateGDF7Dorsal spinal cordOLIG3GSX1GSX2PTF1APAX7Ventral spinal cordNKX6.2DBX2NKX6.1IRX3OLIG2PAX6NKX2.2Floor plate
Genes (13): NKX6-2, DBX2, PTF1A, PAX7, GSX1, IRX3, NKX6-1, GDF7, OLIG2, OLIG3, NKX2-2, GSX2, PAX6
